Source: Rummagene, which extracts columns of genes from supplementary tables. Genes are given as human symbols even where the study used another organism, and not in the table's order.

Genes (8): ATM KRAS NF1 NFKB2 PSMG2 PIK3CA CRBN NR3C1
Column: v1.xml-Table_I-Gene

Paper: PMC3655110
